Paper: PMC11456850
Source: Rummagene, which extracts columns of genes from supplementary tables. Genes are given as human symbols even where the study used another organism, and not in the table's order.

Column: main.nxml-Table_2-Treatment_short_form; main.nxml-Table_2-Split-Split_1; main.nxml-Table_2-Split-Split_2
Genes (7): C2 C3 C4A C5 F2 F3 PSMD1

Column: main.nxml-Table_2-Split-Split; main.nxml-Table_2-Slit-Split
Genes (6): C3 C4A C5 F2 F3 PSMD1
